Paper: PMC10806268 (part 85 of 167)
Source: Rummagene, which extracts columns of genes from supplementary tables. Genes are given as human symbols even where the study used another organism, and not in the table's order.

Column: mmc5.xlsx-h_all_v2022_1_Hs_symbols-Unnamed_255
Genes (758): A2ML1, AADAT, AARS1, ABCC3, ABCG1, ABL2, ACAA1, ACAD8, ACD, ACER3, ACTB, ACVRL1, ADAMTS16, ADCY4, ADGRE3, ADORA1, ADRA1D, ADRA2A, ADRA2C, ADRB3, AGRN, AICDA, AIF1, AJUBA, AKAP6, AKAP8L, AKT2, ALDOA, ALG10, ALK, ANK2, ANKRD53, ANTKMT, AP2M1, APLN, APOBEC3H, APOD, APOE, APRT, ARF1, ARHGAP24, ARHGAP35, ARHGEF10L, ARHGEF2, ARHGEF38, ARHGEF6, ARSL, ASS1, ATG16L1, ATMIN, ATP10B, ATP11A, ATP11B, ATP1B1, ATP1B3, ATP2B2, ATP5MGL, ATP8B1, AVPR2, AZI2, B3GNT3, BACE1, BANF1, BAX, BBS7, BET1L, BMPER, BRCA1, BRINP2, BRK1, BRPF3, BTNL2, BUD23, CAB39, CABP5, CACNA1H, CACNA1S, CACNG4, CAD, CALCB, CAMSAP1, CARD10, CASP2, CAV1, CBLB, CBS, CCDC186, CCDC66, CCL2, CCL21, CCNA2, CCNB1, CCNB2, CD209, CD2AP, CD36, CD3E, CD4, CD93, CDC34, CDC42, CDC50B, CDH1, CDK16, CDK18, CDKL5, CEACAM1, CENPN, CEP112, CFLAR, CHMP4A, CHST3, CLASP1, CLDN8, CLEC12B, CLEC4G, CLOCK, CNGA2, CNOT10, COBL, COG6, COL4A2, CORO1B, CRTAM, CRYAB, CSNK1D, CTSL, CUL2, CUL9, CXADR, CXCL9, CXCR2, CYFIP1, CYP11B1, CYP19A1, CYP2B6, CYP2E1, DAB1, DAG1, DAPK3, DARS1, DAXX, DBI, DCAF12, DCPH1, DDHD2, DDIT3, DHCR24, DHX32, DHX58, DHX9, DIPK2A, DKC1, DLD, DNAJA3, DOCK10, DOCK4, DOLPP1, DRD2, DRD3, DRD4, DRG1, DSC2, DTL, DTX4, DUOX1, DUSP22, DUSP6, E2F8, ECM2, EDN1, EFNA5, EFNB2, EHD4, EID2, EIF2AK2, EIF2AK3, EIF3C, EIF4G1, EIF5AL1, ELL, ELOC, EML4, ENDOG, EPB41L5, EPHB2, EPO, EPS8L1, ERG, ESR1, ESRRA, ETF1, ETNK2, EVC, EXOC4, EXOSC4, EYA1, EYA4, F11R, F5, FAAH, FANCA, FANCB, FBXO25, FBXO4, FBXO45, FBXO7, FBXW11, FCAR, FCER2, FFAR3, FGF10, FGF12, FGF2, FGF9, FGFR2, FHIT, FKBP1A, FLNA, FLVCR1, FMNL1, FOXC1, FOXD1, FOXN1, FOXO3, FRK, FURIN, FYN, FZD7, G6PD, GAL, GALNT12, GALR1, GARIN1A, GARIN2, GATA1, GATA3, GATD1, GBA1, GBA2, GBX2, GCK, GEMIN5, GFRA2, GFUS, GGT5, GHSR, GIMAP8, GINS4, GIP, GJA5, GJD2, GK5, GLRA2, GLUL, GNAI1, GNG10, GNG12, GNL1, GPHRB, GPLD1, GPR183, GPR37, GPR68, GPRC5B, GPX1, GPX2, GPX7, GRIN2C, GRK4, GSK3B, GSN, GSTT2B, GTF2H2, GTPBP2, H2AC6, H2AX, H3-4, H3C13, H4C9, HABP4, HAPLN4, HCN2, HEATR3, HECW1, HES5, HHIP, HIF1A, HIP1, HIP1R, HLA-DPB1, HLA-DQB2, HLA-DRB3, HM13, HMGA2, HNF1B, HNRNPD, HNRNPU, HOXA2, HSD17B4, HSP90B1, HTR1F, HTR2A, HTR3D, HUS1, IFNG, IFT172, IGF1, IL23A, IL23R, IL36B, IL4R, IL6, INPP5B, INPP5K, INSL3, IRX4, ITGA2, ITGA5, ITGAM, ITGAX, ITGB1, ITGB1BP1, ITPR3, JADE1, JUN, KCNA3, KCND1, KCNJ11, KCNJ12, KCNJ15, KCNN4, KCNRG, KDM3A, KDM4A, KDR, KEL, KIF14, KIT, KLB, KLF10, KLHL20, KLHL24, KLHL3, KLK3, KNSTRN, KRIT1, KRT1, L1CAM, LAD1, LAMA1, LAMC2, LAMTOR2, LAMTOR3, LAPTM4B, LARP4B, LARP7, LDB1, LDLR, LEMD3, LEP, LHB, LHX2, LILRA5, LMNB1, LMO1, LMOD3, LONP1, LPAR3, LPCAT1, LYZ, MAEL, MAGEA6, MAP2K4, MAP2K5, MAPDA, MAPK7, MAPT, MARCHF1, MARK2, MARS1, MAX, MBL2, MC5R, MCM5, MDM2, MEAK7, MED10, MED21, MED30, MEGF8, MEX3C, MGAM, MICOS10, MIF, MMD2, MND1, MRC1, MSH3, MST1R, MSTN, MT-ATP8, MYC, MYLK, MYO1C, MYO9A, NAPEPLD, NCK1, NCOR2, NCR3, NCS1, NCSTN, NDUFA6, NDUFB2, NDUFB6, NECAB2, NEIL2, NEUROG1, NF2, NFAM1, NFATC4, NFIB, NFKBIZ, NIBAN2, NID1, NKX6-2, NLRC5, NLRP7, NOC4L, NOD1, NOG, NOLC1, NOTO, NPPA, NPTN, NPY, NR1H4, NRAS, NRBP1, NRP1, NUDCD3, NUDT1, NUDT16, NUMA1, NUMB, NUP43, OOEP, OR10R2, OR13H1, OR14K1, OR52N4, OR52N5, OR5T1, OR6M1, OR8D2, OTUD5, OVOL2, P2RX3, P2RX7, P2RY8, PABPC4L, PANX1, PARN, PAX5, PBX1, PCNA, PCSK1, PCSK9, PDGFD, PDK3, PDX1, PDXDC1, PEF1, PENK, PEX26, PGP, PHB1, PICALM, PIGV, PIK3CA, PIK3R3, PINK1, PIWIL2, PKIA, PKIB, PLA2G10, PLA2G12B, PLA2G4A, PLA2G6, PLAT, PLCB1, PLPP4, PLPP7, PLS1, PLXNA1, PLXNA2, PML, PNP, POLR1A, POU4F2, PPARG, PPARGC1A, PPP1R35, PPP2R3C, PPP2R5B, PPP3CB, PRDM8, PRKACA, PRKCQ, PRKN, PRKX, PRMT7, PRNP, PROX1, PRSS1, PRUNE1, PSEN1, PSEN2, PSENEN, PSMG2, PTBP1, PTK2B, PTPN1, PTPN11, PTPN2, PTPN23, PTPN6, PTPRO, PTPRR, PUM2, PVR, PYGL, RAB14, RAB27A, RAB34, RAB40A, RAD51AP2, RAG1, RAP1GDS1, RARA, RB1, RB1CC1, RBP4, RBPMS2, RDX, REG3A, REXO4, RFC4, RGS10, RGS12, RGS8, RGS9, RHOC, RHOJ, RIC8A, RICTOR, RIF1, RILPL1, RIT2, RMI1, RNASE13, RNF112, RNF25, ROBO1, ROCK1, ROCK2, ROR1, RPL21, RPL26, RPL34, RPS3, RPS6KA1, RPS6KC1, RUBCNL, RXFP4, S100A8, SAMD14, SAXO6, SCARB2, SCD, SCFD2, SCT, SCTR, SDC4, SELENON, SEMG2, SERPINB4, SERPINF1, SESN2, SF3B2, SFPQ, SFTPA2, SGCD, SH2D1A, SH3RF2, SH3RF3, SHISA7, SIN3A, SIRT3, SKI, SLAMF1, SLAMF8, SLC16A3, SLC17A5, SLC17A7, SLC17A9, SLC1A1, SLC22A13, SLC22A4, SLC23A2, SLC25A12, SLC25A31, SLC25A38, SLC25A4, SLC28A2, SLC29A1, SLC35B3, SLC35E3, SLC38A1, SLC38A9, SLC3A1, SLC8A2, SLC9A1, SLITRK6, SMAD4, SMARCD3, SMCR8, SMG5, SMIM22, SMO, SMTN, SNAI1, SNRNP70, SNRPD3, SNW1, SNX2, SNX5, SOCS5, SOX9, SPDYA, SPDYC, SPDYE10, SPESP1, SPHK1, SPP1, SPTBN1, SREBF1, SRPK2, SS18, SST, SSTR2, STARD9, STK39, SUFU, SULF1, SUPT20HL2, SVIP, SYDE2, SYK, SYNJ1, SYT11, SYT17, TAS1R1, TBX6, TCHP, TENT2, TESC, TESK1, TET1, TFPI, TGFB1, TGFB2, TGFBR3, TGM2, TH, THAP5, THBS1, TIMM10, TIMP1, TIPRL, TLR2, TMC8, TMEM109, TMEM98, TMF1, TMSB4X, TMT1B, TMTC3, TNFRSF1B, TNFRSF21, TNFSF10, TOGARAM2, TRAF6, TRIB3, TRIM17, TRIM26, TRIM32, TRIM35, TRIM5, TRIM58, TRIP4, TRPC4, TRPM4, TRPM8, TRPV4, TSG101, TTC12, TTLL3, TUBA3C, TUBB4B, TUBGCP6, TUT7, TYK2, TYW1, UBE3A, UBE4A, UBXN1, UGT1A6, UNC5C, UQCRB, USP14, USP17L2, USP4, VAMP1, VAMP2, VDR, VEGFA, VGLL4, VILL, VIP, VPS13B, VPS4A, VSNL1, WIPI1, WLS, WNK1, WNT1, WNT11, WNT5A, XBP1, XCR1, XRCC6, YWHAE, ZBTB7A, ZFAND1, ZFP36, ZFPM2, ZIC1, ZMYND10, ZNF20, ZNF296, ZNF384, ZNF563, ZNF580, ZNF675, ZNF827, ZNRF2, ZP3

Column: mmc5.xlsx-h_all_v2022_1_Hs_symbols-Unnamed_256
Genes (758): A2M, ABCD1, ACE, ACP6, ACSM6, ACTG1, ACTL6B, ADA2, ADAD1, ADIPOQ, ADM5, AGTRAP, AIF1, AKR1B1, ALDH1L2, ALDH5A1, ALG9, ALOX12, ALOX15B, ANAPC11, ANAPC7, ANG, ANKRD11, ANO5, ANXA1, ANXA8L1, APBB1, APOBEC1, APOBEC3B, APP, APPL2, AQP1, ARSB, ARX, ASH1L, ASRGL1, ATAD3A, ATAD5, ATG16L1, ATM, ATN1, ATP1B2, ATP2A2, ATP2B3, ATP6V1B1, ATP6V1H, ATP8A2, ATP8B3, ATP8B4, AVEN, AWAT1, AZGP1, BCL2, BCL6, BDKRB2, BGLAP, BLK, BMP2, BMP4, BMP7, BOD1L2, BOLA2B, BRCA2, C1QBP, C4A, C5AR1, CACNA1E, CACNA1G, CACNA2D1, CASP2, CASP3, CBFA2T3, CBL, CBLC, CBLIF, CCAR2, CCDC40, CCL19, CCL3, CCN3, CCN6, CCNA1, CD19, CD1D, CD28, CD38, CD6, CD63, CDC20B, CDC25A, CDCA8, CDK15, CDK19, CDK5, CDK5R1, CEACAM1, CENPP, CEP152, CFHR5, CFP, CGN, CHFR, CHMP4A, CHRM4, CHRNA10, CHRNB1, CHRNB2, CLCA4, CLCF1, CLDN1, CLDN18, CLEC2D, CLRN2, CLSTN2, CMTR2, CNNM4, CNTNAP1, COMMD1, COX7B2, CPLX4, CRB1, CREB1, CRLF3, CSDE1, CSF2, CSN2, CSNK1E, CTLA4, CTSD, CTSG, CTSO, CTSS, CUL1, CUX2, CXCL11, CXCR3, CXCR4, CYFIP2, CYLD, CYP11B2, CYP27B1, CYP2C19, CYP2D7, CYP2F1, CYP7B1, DAB2, DAG1, DBH, DBI, DBNL, DCP2, DCTN6, DCUN1D5, DDI1, DDT, DDX3X, DGUOK, DICER1, DISC1, DKK1, DLG1, DLX1, DMD, DNM3, DOCK7, DRD3, DRD5, DSC3, DSTYK, DUSP22, DUSP3, DUSP9, DYNC1LI1, DYNLT2, ECE1, EDN3, EFNB2, EGF, EGFR, EHD3, EML4, EPN1, EPO, EPRS1, EPS8L1, ERCC4, ERN1, ESR2, ETS1, EXT2, EYA2, F8, FAF2, FAM13A, FAM174B, FAM91A1, FANCC, FANCF, FAS, FASTKD1, FBL, FBXL14, FBXO24, FBXO44, FBXO6, FBXW7, FCER1G, FCGR1A, FDPS, FEN1, FFAR2, FGF10, FGF18, FGF20, FGF21, FGF3, FGFR2, FGFR4, FGG, FHDC1, FKBP10, FKBP1A, FKBP1B, FLCN, FMO1, FOXB1, FOXD1, FOXP2, FOXP3, FPR2, FUT7, FYTTD1, FZD2, FZD5, GAA, GABRA5, GABRQ, GABRR3, GALNS, GAP43, GAPDH, GATA4, GATA6, GATD1, GBA1, GBA3, GDF9, GDI1, GDNF, GHRL, GJA1, GJA5, GJA9, GLB1, GLI3, GLRB, GML, GNAI2, GNL3L, GOLGA6B, GPCPD1, GPD1L, GPN2, GPR137, GPR52, GPS1, GPX4, GRAMD4, GRB2, GRIA1, GRK5, GRXCR1, GSG1L, GSTM2, GUCY2D, H1-8, H2AC14, H2AC25, H2BC4, H2BC5, H4C9, HACE1, HAND1, HDAC4, HDGF, HECTD1, HHEX, HLA-A, HLA-DQA1, HLA-DRA, HLA-DRB4, HNRNPH2, HNRNPL, HRAS, HSD11B1, HSF4, HSPA8, HSPG2, HTR2A, HYAL1, HYAL2, ID2, IFFO1, IFI35, IFNA2, IGBP1, IGF1, IGF1R, IGF2, IGFALS, IGSF21, IHH, IL10, IL1B, IL4R, IL6, IL6ST, IMP3, INPPL1, INSL4, IPMK, IRF3, ITGA7, ITPR2, JAG2, JAK1, JARID2, JUNB, JUND, JUP, KCNA4, KCND2, KCNH2, KCNJ16, KCNK15, KCNK2, KCNMA1, KCNMB3, KCNN4, KCNQ1, KIF18A, KIF4B, KIRREL1, KIT, KLHL20, KLK1, KMT5B, KREMEN1, KRT6A, LACRT, LAMA3, LAPTM5, LEP, LGALS1, LGMN, LHCGR, LIME1, LIN7A, LOXL3, LRRC45, LRRC55, LY9, LY96, MAFG, MAK, MAML1, MAP1LC3B, MAPK8, MASP1, MCIDAS, MCM3AP, MCM6, MCOLN1, MDFI, MED23, MEGF11, MEIS3, MEN1, METTL1, METTL16, METTL18, MFSD8, MGARP, MID1IP1, MINAR1, MIOX, MLH1, MLPH, MMGT1, MMP9, MMS19, MREG, MRGPRX1, MRPL13, MRPS27, MSH4, MSI1, MSL2, MT-CO2, MT1HL1, MT3, MTDH, MTOR, MUL1, MUS81, MYD88, MYLIP, MYLK3, MYO1B, MYO1C, MYO1D, MYO6, MYO9B, MYRFL, MZF1, NAA50, NAP1L1, NDUFA7, NDUFB3, NDUFB7, NEB, NECTIN2, NEK2, NF1, NFIC, NFKBIZ, NFXL1, NGF, NGFR, NHERF1, NLRC4, NME8, NOD2, NOTCH2, NOX1, NPAS4, NPHP3, NPHP4, NPLOC4, NPPA, NPTN, NPW, NQO1, NR1H2, NTF4, NUDT7, NUP62, OBSL1, OCRL, ODAPH, ODF2, OR1L1, OR1Q1, OR2T29, OR2W3, OR52N2, OR8A1, OR8B4, OR8K1, P2RX4, P4HA2, P4HB, PABPC1, PACSIN3, PADI6, PARD6A, PARN, PARP1, PATL1, PAX2, PAX6, PAX8, PBX1, PBX2, PC, PCF11, PCNA, PDE3A, PDGFA, PDK4, PER1, PER2, PF4, PFN1, PHF2, PHYKPL, PI4K2A, PIANP, PICK1, PIGY, PIM3, PLA2G10, PLAAT4, PLAT, PLCL1, PLCZ1, PLEKHG6, PLEKHM2, PLIN5, PLS3, PLXNA2, PLXNB1, PNPLA1, POFUT2, PPARA, PPEF2, PPM1F, PPP2CA, PPP3CA, PPP3CC, PPT1, PRC1, PRDM1, PRDM9, PRKACA, PRKAR1A, PRKCG, PRKCZ, PRKG1, PROS1, PROX1, PRR5L, PRSS2, PSD2, PSMD2, PSMD6, PTDSS1, PTGER4, PTGFRN, PTGIS, PTPN11, PTPN12, PTPN2, PTPN6, PTPRS, PTPRZ1, PTTG1, PTTG1IP, PUS7, PVR, PXK, PXN, PYGM, RAB11FIP3, RAB18, RAB40AL, RAB7A, RAB8A, RAB8B, RAG2, RAMP2, RANBP3L, RARRES2, RASAL2, RB1, RBM4, RELN, RET, RFC5, RGMA, RGPD1, RGS13, RGS16, RHBDD3, RHOA, RHOQ, RIBC2, RILP, RIT2, RNASEK, RNF182, RNF19A, RNF20, RNF43, RNF5, ROBO1, ROBO2, ROR2, RPA1, RPL11, RPL22, RPS27L, RYR1, S1PR3, SAMD14, SARM1, SART3, SCARB1, SCIMP, SCNN1G, SCTR, SDCBP, SEC31B, SELENOP, SEMA5A, SERPINA5, SERPINE2, SF1, SFTPD, SGK1, SGPP1, SH3YL1, SHB, SHH, SHISA9, SIGIRR, SIGLEC10, SIRPA, SIX5, SKI, SKOR1, SLA2, SLC10A7, SLC22A11, SLC23A1, SLC24A5, SLC25A23, SLC2A10, SLC35H1, SLC36A2, SLC3A2, SLC5A3, SLC5A6, SLC6A5, SLC6A8, SLC6A9, SLC7A3, SLC8A1, SLCO5A1, SLX4, SMAD3, SMARCE1, SNCA, SNRNP27, SNRPE, SNX30, SNX7, SOAT1, SOD1, SORL1, SPDYA, SPESP1, SPG11, SPINK1, SPRED1, SPTAN1, SREBF2, SSTR2, ST3GAL4, STAC, STAM, STK11, STK16, STK4, STK40, STMN1, STMN3, STRA8, STX8, SUPT6H, SYBU, SYNE2, SYNJ2, SYT1, TAS2R42, TASOR, TBC1D21, TBX3, TCF21, TCF7L2, TESC, TGFBI, TGFBR1, THBS1, THOC2, THRA, TIAM1, TIMM9, TIPE3, TLL1, TLR3, TLR9, TLX2, TMEM167A, TMEM17, TMEM43, TNF, TNFAIP6, TNFRSF11A, TNFRSF13B, TNFSF11, TNFSF18, TOGARAM1, TOP3B, TP53, TP73, TRAPPC14, TREM2, TRIB3, TRIM25, TRIM68, TRUB2, TSC2, TTBK1, TTLL11, TTLL8, TUBAL3, TUBB8, TUBGCP6, TYRP1, UBE2B, UBE2K, UBR2, UBXN4, UFL1, UGCG, UGT1A9, UQCC5, UQCR10, UQCRC1, USP17L15, USP25, USP7, VAC14, VAMP2, VAMP8, VAV1, VBP1, VEGFA, VPREB3, VPS33B, VPS35, VPS37C, VSTM2A, WAC, WDR76, WHRN, WLS, WNK1, WNT10A, WNT11, WNT5A, WNT5B, WNT7A, WNT9B, XRCC5, YWHAG, ZDHHC5, ZFP36, ZFYVE28, ZNF14, ZNF385A, ZNF550, ZNF596, ZNF620, ZNF638, ZNF675, ZNF846

Column: mmc5.xlsx-h_all_v2022_1_Hs_symbols-Unnamed_257
Genes (754): A2M, ABCA2, ABCC10, ABCF3, ABITRAM, ACADM, ACSL1, ACSL5, ACSL6, ADGRE1, AGBL4, AGTR1, AGTR2, AKT1, ALDH3A2, ALDOC, ALG2, ANGPT1, ANKRD1, ANKRD17, ANO6, AP1AR, AP2M1, APBA1, APC, APOB, APOE, APOO, AR, AREG, ARHGAP4, ARL13B, ASAP1, ASIC2, ATG5, ATP13A2, ATP1A2, ATP1B1, ATP1B3, ATP2A2, ATP2B1, ATP2C1, AURKA, AWAT2, AXL, B2M, BAIAP2L1, BARX2, BAX, BBS7, BCL6, BEST4, BHLHE41, BICC1, BIN1, BMI1, BMP10, BMP4, BMP7, BNIP2, BRCA1, BRI3, BRIX1, BTG2, C2CD2L, CABP4, CACNA1H, CACNB1, CADM1, CALB1, CALM1, CALM3, CAMLG, CAPZA1, CARMIL3, CARS2, CASP4, CASS4, CATSPER3, CAV2, CBARP, CBL, CCL11, CCL21, CCL28, CCL3L1, CCN5, CCNB1, CCNB3, CCR2, CCZ1, CD1D, CD274, CD3E, CD55, CD80, CD81, CDC25B, CDC42BPG, CDK1, CDK5RAP2, CDK6, CEMIP, CEP162, CFAP157, CFAP44, CFAP58, CFLAR, CHRNB2, CHST13, CLASP2, CLDN12, CLEC12A, CLEC6A, CLEC7A, CLIP3, CLRN1, CNGB3, COBL, COL14A1, COPS4, CORT, COX6C, CPEB2, CPLX3, CRACD, CRACR2A, CRCP, CREB3L4, CRYAB, CRYGD, CSF3, CSN2, CSNK1G2, CSPG4, CTSS, CTTN, CUL9, CXCL3, CYBA, CYP19A1, CYP1B1, CYP2C8, CYP2D6, CYP2J2, CYP4F11, CYSLTR2, DAB2IP, DACT1, DAG1, DAO, DAZ1, DBI, DCAF13, DDX1, DDX28, DDX49, DEDD2, DEFB114, DENND1B, DERL2, DFFA, DHFR, DHX35, DHX36, DHX9, DIAPH1, DLG5, DLX1, DLX2, DMAC2L, DMPK, DNAJC10, DOK3, DRAXIN, DRP2, DSCAM, DTNBP1, DTX3L, DYRK1A, ECT2, EDNRB, EFCAB5, EFEMP2, EFL1, EFNB3, EGR2, EHD2, EIF2AK3, ELAPOR1, ELOB, ELOVL4, EML1, EMX1, ENDOV, ENO1, ENPP1, EPHA7, EPS8L2, ERBB2, ERCC6, ESRRA, ETV2, EXOSC3, EYA1, EYA3, F11R, FADD, FADS6, FAM89B, FANCE, FANCG, FAR1, FAR2, FAU, FBXL5, FBXL7, FBXO5, FCGR1A, FER, FEZ1, FGF21, FGF22, FGF4, FGFR2, FGR, FHL2, FIS1, FKBP1B, FLCN, FLT3, FLT4, FMR1, FOXO3, FSHB, FSTL4, FXN, FZD2, FZD4, FZR1, GABPA, GABRB1, GAK, GALNT16, GAPDH, GARNL3, GATA6, GBA1, GBE1, GCLC, GDF5, GDNF, GFER, GFUS, GIGYF2, GJC2, GLIS3, GLRX2, GLRX5, GLS, GNAI1, GNAT3, GNRHR, GPHRB, GPR148, GPR68, GPS2, GRAMD2A, GRB7, GRHL2, GRIA2, GRIN2B, GRK6, GRN, GSK3A, GSK3B, GSX2, GUCY1B1, H2AC20, H2AX, H2BC26, H2BC3, H4C8, HAND2, HAVCR1, HCN2, HECTD1, HIF1A, HLA-DMA, HLA-DQA2, HLA-DRB1, HLA-DRB5, HMSD, HNRNPA1, HNRNPM, HNRNPU, HPRT1, HSD17B10, HSP90B1, HTR2B, HYAL3, ICAM5, ICOSLG, IFIT3, IFNL2, IFNLR1, IFT57, IGF1R, IGF2, IGFBP3, IGFBP7, IGLL1, IL10, IL12A, IL13, IL1A, IL1B, IL21, IL4, IL7, IMPG1, INSR, IP6K1, IQGAP1, IRX2, ITGAV, ITGB6, JAG1, JAG2, JAK2, JMJD8, KAT2B, KCNA5, KCNAB1, KCND3, KCNJ4, KCNK1, KCNN2, KCNQ1, KCNQ2, KCNV1, KDM2B, KHDC3L, KIF26A, KIF3A, KIFC2, KITLG, KLF11, KLF4, KLHL15, KLHL25, KLK2, KLRC1, KMT2E, KRTAP6-1, LACRT, LAG3, LAMA5, LAMB2, LCLAT1, LGALS2, LIN28A, LITAF, LMO2, LOC102723407, LPIN1, LPIN3, LPL, LRP1, LRRC52, LTB4R2, LTC4S, LYN, MACF1, MAP1S, MAP2K1, MAPK11, MAPK14, MAPT, MAU2, MBP, MC3R, MC4R, MCM7, MCM8, MDK, MED14, MED17, MEF2A, MEGF8, MET, MFGE8, MKS1, MMD, MMP8, MMP9, MOB1A, MPI, MRNIP, MRPL18, MRPL30, MS4A1, MSH5, MSR1, MTCP1, MTERF4, MTHFD1, MTHFD2L, MTM1, MTMR3, MTOR, MTURN, MYH9, MYO1B, MYO1E, MYO1G, MYO5A, MYOC, N4BP3, NAA50, NAF1, NAP1L2, NCAPD2, NDOR1, NDUFA12, NDUFA8, NDUFB4, NDUFB8, NECTIN2, NEFL, NEK1, NELL1, NEUROG1, NFKB1, NGFR, NKX2-1, NKX2-2, NKX6-2, NLRX1, NOL3, NOX1, NPB, NPFFR1, NPPA, NPTN, NPY5R, NR1D1, NR4A3, NRP2, NRROS, NSG1, NTSR1, NUDT7, NUP62, OPA1, OR2T8, OR2Y1, OR52E6, OR52E8, OR5AR1, OR5M9, OR6C74, OR6K2, OR9G4, OSBPL9, OTOG, OTUD3, P2RX7, PACSIN3, PARD6A, PARVA, PAX6, PAXIP1, PBX2, PBX3, PCCA, PCDH8, PCDHGB4, PCGF5, PCNT, PDAP1, PDCD1, PDE4A, PDGFB, PDS5A, PDX1, PEX7, PF4V1, PFN2, PGC, PGLYRP1, PHEX, PI15, PI4K2B, PIDD1, PIWIL3, PJA1, PLA2G2D, PLA2G2F, PLAU, PLCB1, PLXNB1, PLXNB3, PODXL, POFUT2, POLR2A, POMK, POT1, PPARD, PPARG, PPIA, PPM1F, PPP1R1B, PPP3R1, PPP4R3B, PPP6R2, PRDM10, PRKAA1, PRKCA, PRKCD, PRKDC, PRL, PRMT6, PROX1, PRPF19, PRSS3, PSEN1, PSEN2, PTK2B, PTPN11, PTPN3, PTPN6, PTPRA, PTPRC, PTPRZ1, PURA, PYROXD1, RAB11A, RAB12, RAB1A, RAB3IP, RAB6C, RAB6D, RAB7A, RABGAP1, RAC2, RAD21L1, RAD23A, RAET1G, RANBP2, RASSF5, RBBP6, RBFOX1, RBM24, RBP2, RBPMS, RCHY1, REEP4, RELA, REST, RFNG, RGS16, RHOA, RHOC, RIMS1, RIPOR1, RIT1, RNASE2, RNF187, RNF31, ROBO2, ROCK1, RPA2, RPGRIP1L, RPL13, RPL29, RPL7L1, RPS13, RPS27A, RPS6KA5, RPS6KB2, RSPH1, RSPH4A, RTN4, RUSC1, RYK, RYR2, S1PR5, SCAMP1, SCG2, SCN2A, SCN5A, SCOC, SCP2, SCRIB, SDAD1, SDC3, SDCBP, SEPTIN5, SERGEF, SERPINB13, SERPINB9, SERPINF1, SFRP1, SFTPD, SFXN3, SIGLEC10, SIRT1, SIX4, SKIL, SLC12A2, SLC13A5, SLC14A2, SLC16A7, SLC17A6, SLC25A1, SLC25A22, SLC25A48, SLC30A5, SLC39A8, SLC43A1, SLC44A5, SLC4A1, SLC4A4, SLC8A1, SLC8A2, SLC8A3, SLFN5, SLITRK2, SNCAIP, SNRPF, SNX10, SNX21, SNX9, SOD1, SOX13, SOX9, SPAG8, SPDYE4, SPHK2, SPTBN1, SRRT, SSH2, SSTR3, SSTR4, STAM, STAT3, STAU2, STK11, STOML2, STRC, STX3, STXBP5L, STXBP6, SULT1A3, SUV39H1, SV2C, SYT11, SYT4, TAOK1, TAS2R39, TBC1D19, TBC1D8B, TBC1D9, TBX18, TCF3, TCIM, TDRD7, TERT, TESC, TGFB1, TGFBR1, TGFBR2, THBS4, TIMM8B, TIPE2, TLL2, TLR2, TLR4, TM7SF3, TMC6, TMEM53, TMPRSS4, TMPRSS9, TNP1, TNRC6B, TOGARAM2, TOMM70, TPCN2, TPM1, TPR, TPX2, TRADD, TRIB2, TRIB3, TRIM11, TRIM26, TRIM58, TRMT10B, TRMT2A, TRPC3, TRPC5, TRPM5, TRPV2, TRPV3, TRPV4, TRUB2, TSHR, TSKU, TSPAN17, TTI2, TUSC3, TWSG1, TYRP1, UBE2L5, UBE2N, UBE2O, UBE3D, UGT1A1, UQCRC2, USP17L3, VAMP3, VAMP7, VAV1, VCAM1, VCP, VDR, VGF, VHL, VIP, VPS35, WDR76, WFDC11, WNK1, WNK4, WNT10B, WNT16, WNT2B, WNT4, XCL1, YTHDC2, YWHAZ, ZBTB25, ZC4H2, ZDHHC9, ZFP36, ZFP36L1, ZFY, ZIC1, ZNF296, ZNF420, ZNF579, ZP3, ZP4

Column: mmc5.xlsx-h_all_v2022_1_Hs_symbols-Unnamed_258
Genes (752): AAAS, ABCB7, ABCD3, ABCG5, ABHD13, ACE, ACSBG1, ACSL3, ACSM2B, ACSM4, ACTB, ACTG2, ACTN2, ACTN3, ADAM10, ADAMTS1, ADRA2C, ADRB2, AGAP2, AGER, AGPAT5, AGT, AGTR2, AIDA, AIRE, AKIRIN1, AKIRIN2, AKT2, ALKAL1, ALOX5, AMER1, ANKH, ANKRD1, ANKRD13A, ANXA1, ANXA6, AP1AR, APP, APPL1, AREG, ARHGAP8, ARHGEF2, ARID2, ARID3A, ARL8B, ARMC10, ARMC5, ASPSCR1, ATG101, ATP1A2, ATP2B4, ATP2C1, ATP5MGL, ATP6V0E1, ATP6V1B1, ATXN1L, AXIN1, B3GALNT2, BAZ1B, BCL2, BCL6, BCL6B, BCR, BCS1L, BET1L, BHMT, BID, BIRC3, BLOC1S3, BMI1, BMP2, BNIP3, BPTF, BST1, CACNA1G, CACNB2, CALB2, CALCA, CAMK2G, CARTPT, CASC3, CAV3, CCL21, CCL4, CCN1, CCN4, CCNA1, CCNC, CCRL2, CD151, CD22, CD27, CD4, CD46, CD80, CD86, CDC23, CDC25C, CDK5R1, CEP131, CEP55, CFAP47, CFAP65, CHMP1A, CHMP3, CHRNA9, CHRNB3, CLCF1, CLDN1, CLDN17, CLDN5, CLIP1, CLK4, CLOCK, COA8, COLEC11, CPEB3, CRYBA1, CSDE1, CSF1R, CSF3R, CSNK1A1, CSNK1G3, CTDSP1, CTNNBIP1, CTSD, CTSV, CTTN, CX3CL1, CXCL5, CXCL8, CYB5R4, CYBA, CYP1A2, CYP1B1, CYP21A2, CYP24A1, CYP26B1, CYP2C9, CYP2E1, CYP4F2, DAAM1, DAAM2, DAG1, DAZL, DCHS1, DCK, DCN, DCT, DDX1, DDX11, DDX3X, DDX56, DEDD2, DEK, DEUP1, DFFB, DGKQ, DHDDS, DIAPH1, DISC1, DLG4, DLX1, DLX2, DLX3, DLX5, DMAP1, DNAAF11, DNAAF4, DNAJC1, DNAJC11, DNAJC5, DPF3, DPM3, DPY19L1, DRAXIN, DRC4, DSG1, DUSP19, DUSP22, DVL1, DYNC1I1, DYRK2, E2F1, ECSCR, EEF1A1, EEF2K, EGR1, EGR3, ELAPOR2, ENG, ENO2, EPB41L4B, EPC1, EPS15L1, ERBB3, ERMP1, ERN1, ESRP1, ESRRB, ESYT2, ETV4, EVL, EXOSC2, EZH1, EZH2, FAF2, FAM53B, FANCB, FANCL, FANK1, FASLG, FBXO10, FBXO30, FBXO4, FBXO40, FBXW7, FCGR2A, FES, FGF2, FGF21, FGF5, FHL2, FIG4, FIS1, FKBP4, FLNA, FLT4, FOXI1, FOXJ1, FOXJ2, FOXN1, FOXP1, FOXP3, FRAT2, FSHB, FSHR, FXYD2, FZD9, FZR1, G6PC1, GAL3ST3, GALK1, GAPDHS, GAS2, GAS6, GATAD2B, GCA, GCG, GCH1, GCLM, GDNF, GDPD1, GEN1, GFI1, GFRA3, GHR, GHRH, GIT1, GLDN, GLI3, GMNN, GOLGA2, GPCPD1, GPLD1, GPR137B, GPR17, GRB14, GRB2, GRIA3, GRIN2C, GRM5, GSK3B, GSTO1, GSX1, GZMA, H2BC15, H4C3, HAAO, HAGH, HES6, HEY1, HIP1R, HIVEP1, HK1, HLA-DMB, HLA-DQB1, HLA-DRB3, HLA-E, HPCA, HRG, HSP90AA1, HTR2C, HTRA2, IFNG, IGF2, IGF2R, IGFBP5, IGFBP6, IL12A, IL15, IL16, IL1B, IL21, IL4I1, IL6R, IL7R, IMMP2L, IMPG2, INPP5J, IP6K2, IRS1, ISL1, ITGB1, ITGB1BP1, ITGB3, IVL, JPH1, JUP, KAT2A, KAT2B, KCNA6, KCNE1, KCNK2, KCNMB1, KCNN2, KCNQ1, KCNQ3, KCTD5, KHDC3L, KIF14, KIF17, KIF24, KIF26B, KISS1, KIT, KLHDC8B, KLHL18, KLRC2, KNG1, KPNA1, KRT17, KRTAP6-2, KRTCAP2, LAMB1, LAMB4, LAMP1, LAMP3, LAMTOR2, LAPTM5, LCP1, LCTL, LEPROT, LGALS9, LHX1, LILRA5, LIN7B, LPAR5, LPL, LRP2, LRP6, LRRC55, LSM10, LTF, LUC7L2, LXN, MAGI2, MAP3K4, MAP3K8, MAPK11, MAPK9, MARCHF4, MARCHF8, MARVELD2, MASP1, MBD6, MC3R, MCL1, MED1, MED26, MED31, MEF2A, MEF2C, MEGF8, MELTF, MEP1A, METAP1, METTL16, METTL2B, MFSD2A, MIDN, MIF, MKLN1, MKNK2, MLC1, MMP14, MMRN2, MNS1, MNT, MPC2, MRAS, MRPL21, MRPL40, MT-ATP6, MTCL1, MTF2, MTM1, MTMR2, MTOR, MTRES1, MTTP, MUS81, MUSK, MYD88, MYO1F, MYO5A, MYORG, NAGS, NALF2, NAP1L3, NARS2, NAT8, NCAPH, NCBP1, NCK1, NCOR2, NDUFA9, NDUFAF4, NDUFB5, NDUFB9, NEDD4L, NEK2, NF1, NFKB1, NFKB2, NFKBID, NGFR, NHS, NIPAL1, NKX6-1, NLRC4, NLRP6, NOD2, NOL9, NOX1, NOXA1, NPC1, NR1D1, NR1H4, NRCAM, NRP1, NTF3, NTN3, NUCB1, NUMA1, NUP62, NUPR1, OPHN1, OPN1MW2, OR10A4, OR10J1, OR1D4, OR2T3, OR51E2, OR52E8, OR5M10, OR6C3, OR7D2, OR9G1, P2RY1, P2RY12, PADI6, PAFAH1B1, PARS2, PAXIP1, PBX3, PCDHB13, PCK1, PCLO, PDE1B, PDE4B, PDE5A, PDGFRA, PDGFRB, PDIA4, PDPK1, PDX1, PEX13, PEX7, PFKFB2, PFKL, PGAP4, PGF, PHF24, PI3, PIGW, PIK3C2A, PIK3CG, PIK3R1, PIK3R5, PLA2G2F, PLAT, PLAUR, PLEKHA7, PLXNB1, PLXNB3, POC1A, POLDIP2, POLR2D, POM121L12, POU2AF1, PPARG, PPARGC1B, PPM1A, PPP1R14D, PPP1R37, PPP3CA, PPP3R2, PRDM11, PREPL, PRG2, PRKAA2, PRKAR1B, PRKCH, PRLR, PRPF19, PRSS3, PRSS41, PSMD9, PSME1, PTF1A, PTK2, PTPN4, PTPN6, PTPRC, PTPRK, PTX3, PUM1, PVR, PYDC2, PYHIN1, RAB21, RAB34, RAB37, RAB39A, RAC1, RAC2, RACGAP1, RAET1G, RANGRF, RARA, RASA3, RASAL1, RAX, RBBP4, RBP4, RCVRN, RDH10, REN, REST, RET, RFLNB, RGS11, RGS7BP, RHEB, RHOG, RIF1, RIMS2, RIOK2, RIPK1, RNASE3, RNF112, RP1, RPL23, RPL5, RPS27L, RRM2, RTN4RL1, RTP2, RWDD1, RYR1, RYR3, S1PR1, SALL1, SASH1, SATB2, SCIN, SDC1, SEC61A1, SELENOS, SEMA7A, SENP1, SESN1, SF3B3, SFPQ, SFTPA2, SGSH, SHB, SHFL, SHISA8, SHPK, SIAH2, SIDT2, SIK2, SLAMF8, SLC16A3, SLC16A7, SLC17A7, SLC1A1, SLC25A31, SLC25A42, SLC30A10, SLC36A1, SLC38A2, SLC38A9, SLC4A2, SLC51A, SLC8A1, SLC8A3, SLC8B1, SLC9A1, SLC9C2, SMARCA5, SMC5, SMS, SMTN, SNCA, SND1, SNRPG, SNX13, SNX6, SNX7, SOCS3, SOD1, SPANXB1, SPART, SPATA21, SPI1, SPP1, SPTBN2, SPTSSA, SSH1, SSH3, SSTR4, ST6GALNAC4, ST8SIA6, STAB1, STAU2, STIL, STK11, STN1, STRA6, STX4, STXBP1, STYX, SUPT6H, SUV39H2, SYCE3, SYK, SYN1, SYVN1, TADA2A, TAFAZZIN, TANC1, TAOK1, TAOK2, TAPT1, TAS2R40, TBC1D5, TBX2, TBX20, TCF7L2, TEC, TENM4, TENT4A, TGFB1, TGFB2, TGM1, THG1L, THY1, TLE6, TLR2, TMEM38B, TMPRSS2, TMSB4Y, TNKS, TOMM70, TOR1AIP2, TREM2, TRIM2, TRIM8, TRPC7, TSC1, TTC7A, TTI2, TUBB, TYK2, TYROBP, TYW1B, UBE2S, UBXN6, UNC13B, UNG, UQCRFS1, USP15, USP17L5, UVRAG, VEGFA, VEGFC, VEGFD, VEZT, VGF, VPS25, VPS9D1, VTCN1, VWF, WASL, WDR46, WFDC9, WFS1, WIPF3, WNK3, WNK4, WNT5A, WNT5B, WNT9B, WWTR1, XPR1, YIPF4, YTHDF2, YWHAZ, ZBTB16, ZBTB7A, ZBTB7B, ZC3H12A, ZC3H14, ZC3HAV1, ZC4H2, ZCCHC24, ZDHHC11, ZDHHC15, ZDHHC5, ZFAND1, ZFP36L1, ZIC3, ZNF16, ZNF169, ZNF565, ZNF69, ZNF703, ZNF791, ZWINT

Column: mmc5.xlsx-h_all_v2022_1_Hs_symbols-Unnamed_259
Genes (748): ABCA13, ABCA3, ABCC11, ABCD2, ABCD4, ABCG4, ABCG8, ABL1, ACE, ACSL4, ACTBL2, ADAM2, ADAMTS9, ADRA1B, AFG2A, AGMAT, AGO2, AGRN, AIPL1, AKR1C2, ALDH3B1, ALDOC, ALK, ALPL, AMFR, ANAPC1, ANAPC2, ANG, ANGPTL3, ANK1, ANKRD27, ANO6, ANXA2, AP2A1, APBA2, APOA1, APOD, APP, APRT, ARF6, ARFIP2, ARHGEF5, ARL2BP, ARNT, ASCC1, ATG5, ATM, ATN1, ATOH7, ATP13A1, ATP2A1, ATP2A3, ATP4A, ATP5IF1, ATP6V1A, ATP6V1E2, AUTS2, AXIN2, BAD, BAK1, BARD1, BAZ1B, BCL2L1, BCL3, BFAR, BMAL1, BMP1, BMP4, BMPR1A, BNIP3, BRINP1, BRIP1, BTG2, C9orf72, CABYR, CACNB3, CACNB4, CACNG4, CACTIN, CALD1, CAMSAP2, CARD9, CARMIL1, CASQ1, CASQ2, CAV3, CBLL1, CBLN1, CCDC40, CCL24, CCL5, CCND2, CCND3, CCR10, CD28, CD33, CD36, CD5, CDC16, CDC27, CDC42, CDCA2, CDK10, CDKN2C, CDON, CENPQ, CENPV, CEP63, CFAP100, CHAMP1, CHP2, CHRNA6, CHRNB4, CHST15, CHTF18, CLASP1, CLASP2, CLEC3B, CLMN, CNST, CNTN6, COA1, COG8, CPEB3, CPNE8, CPSF3, CRTC1, CSNK2A1, CT45A3, CTC1, CTDNEP1, CTR9, CTSW, CUL3, CWC25, CX3CR1, CXCL10, CXCL9, CXCR2, CYB5A, CYBB, CYFIP2, CYP24A1, CYP26A1, CYP2C18, CYP3A4, DAG1, DAPP1, DAXX, DCC, DDX3X, DDX5, DEFB114, DHDH, DIP2B, DIRAS2, DLG1, DLX3, DLX5, DMRT1, DNAJC21, DNASE2, DNHD1, DNM2, DOCK4, DPF3, DROSHA, DSG2, DTNA, DTX3L, DVL2, DYNC1H1, DYNC2I1, DYRK2, E2F3, E2F6, EDEM1, EDEM3, EEF1A2, EEF1AKMT3, EGFR, EGR2, EGR4, EIF2AK1, EIF2AK2, EIF2B1, EIF5A, ELL3, ELOC, EMX2, ENG, ENHO, ENO2, ENPP1, ENPP3, EPPIN, ERAP2, ERBB4, ERBIN, EREG, ERN1, ESAM, ESR1, ESRRG, EVI2B, EVL, EXD1, EXOC4, EYS, EZH2, F2RL1, FANCB, FBH1, FBXL5, FBXO45, FBXO9, FBXW11, FBXW5, FCGR2B, FGF6, FGF8, FKBP1A, FLNB, FLRT3, FLT1, FMO1, FN1, FNIP1, FOLR1, FOXE3, FOXJ1, FOXP1, FSHR, FTL, FTO, FUCA1, FUZ, FZD1, FZD5, FZR1, G6PD, GAL3ST3, GALC, GALK2, GALNT4, GARRE1, GATA1, GCC2, GCG, GCNT1, GH1, GHRHR, GIMAP8, GIT1, GJA1, GJD4, GLI2, GLIPR1L1, GLRX, GLTP, GLUL, GNAQ, GNPAT, GNPTG, GOLGA4, GOLPH3, GPRC5A, GPSM1, GRB10, GRHL1, GRIA4, GRIN3A, GSN, GSR, H2AC13, H2AC16, H2AX, H2AZ2, H2BC12L, H2BC21, HACL1, HADHA, HARS1, HAVCR1, HELB, HES1, HEYL, HFM1, HK2, HLA-DOA, HLA-DQB2, HLA-DRB4, HLA-F, HMCES, HMGB2, HOOK2, HSP90AB1, HTR4, HTRA4, HYAL3, HYCC2, IDH1, IFIT3, IFNW1, IFT52, IFT88, IGF2R, IL10, IL12B, IL18, IL23A, IL33, IL4, IMPDH1, INCENP, INPP5E, IRS1, IRX2, IST1, ITGA8, ITGB2, JAK1, JAM2, JARID2, JPH3, KCNA7, KCNE1, KCNF1, KCNH5, KCNK3, KCNQ4, KCNS1, KDM1A, KDM3A, KDM8, KERA, KIF16B, KISS1, KIT, KLK3, KLK7, KLRC1, KLRC3, KNSTRN, KRTAP6-3, L1CAM, LAMB2, LAMC1, LAMTOR1, LCK, LCP2, LDB2, LEP, LEPROT, LGI3, LHB, LHX1, LIM2, LIMCH1, LIMK1, LMOD3, LOC102723407, LOXL3, LPAR1, LPGAT1, LPIN1, LRP1, LRP4, LTF, LTK, LYAR, MAIP1, MAP1S, MAPK10, MAPK8IP3, MARCHF8, MAT2B, MC4R, MCHR1, MDK, MED21, MED27, MEF2C, MEF2D, MEFV, MEPCE, MFSD2B, MGA, MICAL2, MICALL2, MIER2, MLH1, MLST8, MMACHC, MME, MMP9, MPL, MRPL15, MRPL37, MSH2, MSN, MT-ATP8, MT-ND1, MTIF2, MYBPHL, MYF6, MYH1, MYH9, MYO5B, MYOCD, MYSM1, NAB2, NAP1L4, NAPEPLD, NCAPG2, NCBP3, NCF4, NCSTN, NDFIP1, NDRG4, NDUFA10, NDUFA13, NDUFAF5, NDUFB10, NDUFB6, NECTIN2, NECTIN4, NEGR1, NEK3, NFE2L2, NFKB1, NFYB, NGF, NKIRAS2, NLGN1, NLGN3, NLN, NLRP1, NLRP2, NLRP3, NMB, NME5, NODAL, NOP10, NOTCH1, NR4A1, NR4A3, NR6A1, NSMCE3, NTF3, NTRK1, NTRK2, NUAK1, NUCLEOLIN, NUDT21, NUPR1, OMD, OPN1MW, OR10R2, OR13J1, OR2J2, OR2T6, OR52E4, OR56B1, OR5M1, OR6C6, OR7D4, OSTC, OTUD7A, OTULIN, P2RY4, PAFAH1B1, PALLD, PARP4, PASK, PATZ1, PCDHGC5, PCGF2, PCID2, PCK1, PCK2, PCNA, PDGFA, PDHA2, PECAM1, PECR, PEX13, PEX16, PFKFB2, PFKL, PI4K2A, PIK3C2B, PIK3CG, PIK3IP1, PIK3R3, PITHD1, PITX2, PKD2L2, PKN2, PLA2G1B, PLA2G2A, PLA2G6, PLA2G7, PLAU, PLCB1, PLCG2, PLEC, PML, PMP22, POGLUT1, POLR1A, POLR3H, POM121, PPBP, PPFIA3, PPHLN1, PPM1E, PPP1R3E, PPP1R3F, PPP1R42, PPP3CA, PRDM1, PRKAR2A, PRLH, PROC, PRR5L, PSEN1, PSMC3, PSMD4, PSME2, PSMF1, PTK2, PTPN1, PTPN23, PTPN6, PTPRJ, PVR, QRFP, RAB11FIP1, RAB7A, RAC2, RAMP1, RAPSN, RARA, RBFA, RBMX2, RBPJ, RELA, REST, RFC3, RFPL1, RGCC, RGS9, RHBDF1, RHOA, RHOBTB3, RHOF, RHOG, RIC1, RIN1, RIT2, RMDN1, RND2, RNF113A, RNF133, RNF14, RNF41, RNF6, ROBO1, ROCK1, RPGRIP1L, RPRD1B, RPS13, RPS19, RPS23, RPUSD2, RREB1, RSU1, RTBDN, RTN4RL2, RUNX3, RWDD3, RXRA, RYR2, SACK1D, SAMHD1, SCARA3, SCN1A, SCN5A, SCYL1, SDHA, SDHAF2, SEC13, SEMA3G, SERPINA12, SETD5, SFRP2, SH3BP5, SH3GLB1, SHANK1, SHANK3, SHB, SHH, SIN3B, SIRT1, SLC16A9, SLC2A8, SLC2A9, SLC30A7, SLC38A5, SLC39A3, SLC52A2, SLC6A1, SLC6A20, SLC6A4, SLC8A3, SLC9A1, SLN, SLX1B, SMARCA2, SMURF1, SNCA, SNRPN, SNX12, SNX17, SNX9, SOD2, SOX17, SPAG8, SPATC1, SPDEF, SPG11, SPHK2, SPIDR, SPRED2, SPTBN5, SPTY2D1, SQLE, SQSTM1, SRC, SRP54, SRR, SSTR5, ST6GAL1, STAU2, STRADB, STX19, STXBP1, SVOP, SYK, SYNJ1, SYT7, TAF1, TAF9B, TAOK3, TAS2R41, TBC1D2, TBX18, TBX5, TCAP, TCF21, TENT5D, TGFB1, TGFBR2, TGM3, THEM5, TIAM1, TLR1, TLR4, TMEM102, TMEM229B, TMEM65, TNF, TNFSF10, TNN, TP53INP1, TPGS1, TRAPPC14, TRIB2, TRIM68, TRIM72, TRMT13, TRPM2, TRPV6, TRUB1, TSC2, TSPY1, TTLL12, TUBA4A, TUBG2, TULP1, TWF1, TWSG1, TYRP1, UBE2B, UBXN1, UCP2, UMODL1, UPF1, UQCRH, USP17L12, USP22, USP3, USP34, USP36, USP50, VAMP2, VEGFA, VEGFC, VEGFD, VIL1, VIM, VPS13C, VPS72, VTN, WAS, WDR47, WDR74, WEE2, WFDC5, WIF1, WNK1, WNK2, WNK3, WNK4, WNT10B, WNT4, WNT5A, WNT7A, WRAP53, WRN, YEATS4, ZAR1, ZBTB16, ZBTB7B, ZC3H12A, ZC3H4, ZDHHC11, ZFP36L2, ZFP42, ZFYVE26, ZNF304, ZNF540, ZNF564, ZNF75A, ZNF846, ZNFX1, ZWINT
